Paper: PMC3128982
Gene lists read by software from the paper's tables and supplementary files (Rummagene). Names were converted to human gene symbols, whatever the organism studied; row order is not kept.

Column: v1.xml-Table_2-Symbol
Genes (84): SLC25A6, CYCS, GZMB, PDIA2, SLC25A4, GPX7, BCL2L10, PPP2R1B, CIDEB, APP, FADD, BID, PINK1, OPA1, ATOX1, CASP6, GPX1, MTFP1, PRDX3, CASP3, BCL2, MT3, BCL2A1, GSS, PRDX2, HTRA2, PTGES2, DAP3, GLRX2, SIRT1, PRDX5, CASP7, NDUFA13, BCAP31, FAS, CASP10, VHL, SYK, BAK1, TNFSF10, ERCC3, TP53, HSPA5, CASP1, BAX, BCL2L13, HRK, MCL1, SEPTIN4, GLRX, HSPD1, RAF1, GZMH, GSR, CASP2, GPX4, PSEN1, FIS1, PPP2R1A, PHB1, SOD1, BNIP3L, CLN3, BAD, PPARD, PRODH, ANXA1, BBC3, CASP4, CASP5, APAF1, NOS2, API5, BNIP1, TXNRD2, PDCD5, MPO, VDAC1, ENDOG, HDAC3, PPP2CA, NFKBIA, BCL2L1, CAT
